Paper: PMC4378934
Source: Rummagene, which extracts columns of genes from supplementary tables. Genes are given as human symbols even where the study used another organism, and not in the table's order.

Column: pone.0123147.s002.xlsx-mRMR-Unnamed_2
Caption: **S2 File**  The mRMR table.All the 187 protein features were ranked from the most important to the least by using the mRMR method on training set. The top 23 proteins were regarded as composing the optimal feature set because by using the 23 protein features, the MCC on the training set evaluated by 10-fold cross validation reached 0.904 which was the first reach above 0.900, and with more protein features, the MCC did not increase much.(XLSX)  Click here for additional data file
Genes (17): FASN, CCNB1, CDH1, GAPDH, GAB2, CLDN7, NDRG1, ACACA, TFRC, ESR1, PGR, CHEK2, PEA15, GATA3, PRKAA1, AR, CCNE1
